Gene lists read by software from the paper's tables and supplementary files (Rummagene). Names were converted to human gene symbols, whatever the organism studied; row order is not kept.

Genes (92): AGFG1, AKAP1, AP3M2, ASCL4, BCAR3, BMP10, CA6, CACNA1E, CASQ1, CBR3, CD200, CDK12, CDYL, CNKSR3, COQ10B, DEFB126, DLL1, DNAJC10, ELP6, EMP2, FAIM2, FGFRL1, FMO5, FSD1, G6PC1, GML, GPRASP1, IL22RA2, IL4R, IPO11, KCNK6, KGD4, KIRREL3, LCN12, LGALS1, LGALS14, LMF1, MBNL2, MCM8, MMP15, MOXD1, MTBP, MTDH, MTMR3, NAP1L3, NDC80, NDST1, NNT, NOD1, PABPC3, PALS1, PHC3, PLCB3, PLEKHG1, PLEKHG2, PPP2R3A, PTPN22, PTX3, RBBP6, RBM23, RCHY1, REEP2, RHOBTB3, RIC3, RSPO1, RUNX1T1, SELENOW, SEZ6L2, SFSWAP, SFT2D3, SLC1A7, SLC35F4, SLC38A4, SLC5A7, SMIM15, SPATA6L, SQLE, STK24, SYNGR1, TAX1BP1, TCF12, TM4SF1, TUBA1C, ZBED11, ZBTB18, ZBTB2, ZBTB6, ZCCHC24, ZFHX2, ZFP90, ZNF574, ZNF628
Column: NIHMS61627-supplement-4.docx-0-Gene
Caption: expression (data available for 20 pairs) were evident in MZ pairs before BMI discordance (**Supplemental Table 5**)

Genes (18): ETV5, FANCL, FTO, GNPDA2, GPRC5B, KCTD15, MAP2K5, MTCH2, MTIF3, NUDT3, PTBP2, QPCTL, RPL27A, SH2B1, SLC39A8, TMEM160, TMEM18, ZNF608
Column: NIHMS61627-supplement-4.docx-5-Gene; NIHMS61627-supplement-2.docx-4-Gene; NIHMS61627-supplement-3.docx-5-Gene
Caption: expression (data available for 20 pairs) were evident in MZ pairs before BMI discordance (**Supplemental Table 5**)

Genes (91): ACSS1, ADARB1, AKAP7, ARHGEF6, ARL6IP1, ATP5F1B, BBC3, BST1, CARS1, CCNO, CD58, CDC73, CHSY1, CKAP2, CLEC7A, CMC2, CNTLN, CPSF7, CRYBA2, CTNNBIP1, DGKA, DNAJA1, DNAJC7, ECHDC1, ELOVL6, ENTPD6, EPC1, FAM107B, FAM13B, FAM177A1, FARSB, FCSK, FXYD7, GBP2, H1-8, HINFP, ITGA4, JRK, KDELR1, KDM4B, KLF6, LIN37, LMNTD2, LRP1, MAP3K3, MBD3, MTF2, OPTN, OR7G2, PBDC1, PCDHB2, PDGFC, PROX1, PRRT2, PSD4, PSMD6, PTDSS1, PTGES3L, PTPN9, PTPRM, PYCARD, RDM1, REEP1, REXO1, RNF180, RPL11, SECISBP2, SLC25A37, SLC38A2, SLITRK3, SNCA, SPATS1, SYNJ2BP, TCHP, TENT5C, TFEB, TGS1, THAP5, TIFA, TMEM14B, TRIP12, TRMT2A, UCHL5, VAMP4, VPS72, WNK1, XPO7, ZFP36L2, ZNF644, ZNF780A, ZNRF1
Column: NIHMS61627-supplement-2.docx-0-Gene
Caption: twins reaching genome-wide significance (FDR q-values > 0.05, for the top 100 probes see **Supplemental Table 3**)

Genes (94): ABHD11, ADAM22, ADCY6, AKAP7, ALK, ANKS1B, APP, AQP1, ARFGAP2, CCDC14, CD93, CECR2, CHRM1, CKMT1B, CLTCL1, DGKA, DOLK, EDEM1, EPHX4, FAM193A, FER, FMNL3, FMO3, FRYL, G6PC2, GABRQ, GCDH, GDAP1, H2AC8, HOXB3, HRK, KCNMB1, KCNQ3, KLRC1, LDLRAD3, LEMD3, LHFPL6, LIM2, LTO1, LY6H, MAST2, MBNL1, MIIP, MMP2, MRAP, MSL3, MYBPC3, NAP1L4, OR4L1, P4HA2, PCBD2, PCMT1, PCSK7, PIK3CG, POGZ, POP4, PPP3CB, PRKCE, PROK2, PSMG4, PTPRU, RAB5IF, RAD52, RASGRF1, RASSF10, RERGL, RIMS1, RRP7A, SCEL, SH3BP4, SHMT2, SHOX2, SLC22A1, SLC6A12, SLC9A1, SNX16, SPRR2B, SSH1, STOM, SUMF2, TCF15, TMEM143, TMPO, TNFAIP8, TRIML1, TSEN2, USP6, WDR37, WWOX, YIPF5, YPEL5, ZNF232, ZNF518A, ZNF790
Column: NIHMS61627-supplement-3.docx-0-Gene
Caption: longitudinally discordant pairs = 0.7 g/L, P=1.3 × 10−5. Comparison of gene expression profiles (**Supplemental Table 4**)

Paper: PMC4471109
